Paper: PMC9488117
Gene lists read by software from the paper's tables and supplementary files (Rummagene). Names were converted to human gene symbols, whatever the organism studied; row order is not kept.

Column: Supplementary-material-review.docx-0-Cytokine
Caption: Click here for additional data file
Genes (13): CCL2, IL10, IL13, IL17A, IL18, IL2, IL22, IL27, IL4, IL5, IL6, IL9, TNF
